Paper: PMC3010342
Gene lists read by software from the paper's tables and supplementary files (Rummagene). Names were converted to human gene symbols, whatever the organism studied; row order is not kept.

Column: v1.xml-Table_2-Gene
Genes (8): ATR, MLH1, FANCA, PARP1, BLM, PMS2, ERCC5, XRCC4
